Paper: PMC12777751
Source: Rummagene, which extracts columns of genes from supplementary tables. Genes are given as human symbols even where the study used another organism, and not in the table's order.

Column: IANN_58_2606517.nxml-Table_1-Gene
Genes (12): ALPL, COL1A1, COL1A2, COL2A1, DYNC2H1, FGFR3, FLNB, GLI3, LMX1B, RUNX2, TBX4, TRPV4
